Source: Rummagene, which extracts columns of genes from supplementary tables. Genes are given as human symbols even where the study used another organism, and not in the table's order.

Genes (6): KDM4C, KDM4B, KDM2B, KDM5B, KDM3A, KDM6B
Column: ad-7-2-180.nxml--KDM

Paper: PMC4809609
